Gene lists read by software from the paper's tables and supplementary files (Rummagene). Names were converted to human gene symbols, whatever the organism studied; row order is not kept.

Genes (12): F10, F11, F12, F2, F3, F9, RPS13, RPS15, RPS16, RPS18, RPS20, RPS5
Column: msphere.00098-25.nxml-TABLE_1-Isolate_type

Paper: PMC12108073
